Paper: PMC12068580
Source: Rummagene, which extracts columns of genes from supplementary tables. Genes are given as human symbols even where the study used another organism, and not in the table's order.

Column: pgen.1011692.s014.xlsx-CR-S5_Table_LOH_tracts_accumulated_in_MA_lines_The_LOH_tracts_are_supported_by_minimum_3_SNPs
Genes (7): C5, PLAC8, SUPT20H, C3, C9, C7, C2

Column: pgen.1011692.s019.xlsx-Sheet1-Unnamed_1; pgen.1011692.s019.xlsx-Sheet1-Unnamed_10
Genes (7): PIF1, ERCC6, MSH2, REV3L, POLH, YAP1, RAD51
